Paper: PMC9830444
Gene lists read by software from the paper's tables and supplementary files (Rummagene). Names were converted to human gene symbols, whatever the organism studied; row order is not kept.

Column: thnov13p0560s1.pdf-5-Fig_6_Abbreviations
Caption: Supplementary tables  Click here for additional data file
Genes (10): BCL2, GAPDH, MAP1LC3A, MT-ND1, OGDH, OPA1, PDP1, SDHA, TFAM, VDAC1
